Source: Rummagene, which extracts columns of genes from supplementary tables. Genes are given as human symbols even where the study used another organism, and not in the table's order.

Genes (19): UTF1 DNMT3B POU5F1 ZFP42 DPPA5 KLF4 DPPA2 HESX1 SOX2 NANOG OTX2 LCK TFCP2L1 TBX3 FOXA2 IDO1 TRIM22 KLF5 CXCL5
Column: supp_gr.223925.117_Supplemental_Table_S8.docx-0-Gene_Symbola
Caption: Supplemental Material

Genes (56): UTF1 CPLX2 NKX2-5 LEFTY2 PAPLN SST PAX6 NOS2 TM4SF1 ALOX5 CXCL5 OTX2 CLDN1 ZFP42 DPPA2 HEY1 DPPA5 TBXT NODAL SOX2 LIN28B OLFM3 TFCP2L1 FOXP2 COL2A1 POU5F1 IL6ST PDGFRA CDH9 IDO1 NPPB MYO3B DMBX1 MAP2 LIN28A LEFTY1 RGS4 MIXL1 HHEX SDC2 SNAI2 GDF3 KLF4 TBX3 NR5A2 KLF5 FOXA2 NANOG DRD4 TRIM22 LCK HESX1 FGF4 GATA4 DNMT3B EOMES
Column: supp_gr.223925.117_Supplemental_Table_S7.docx-0-Known_Markersa
Caption: Supplemental Material

Genes (20): HIF3A STAT3 SMAD2 PRDM14 ITGB1 LIN28A PBX1 SOX2 FGFR1 ZIC3 SALL4 UTF1 NODAL ZSCAN1 ZSCAN10 ZIC1 NANOG EPAS1 SMAD4 KLF4
Column: supp_gr.223925.117_Supplemental_Table_S14.docx-0-Gene_Symbol
Caption: Supplemental Material

Paper: PMC6028138
